Source: Rummagene, which extracts columns of genes from supplementary tables. Genes are given as human symbols even where the study used another organism, and not in the table's order.

Genes (5): ABL2, GXYLT1, ITGA7, ITM2B, SLC30A8
Column: cancers-10-00382.nxml--Gene_Symbol
Caption: potential target genes (Figure 4A). These genes include SLC30A8, ITGA7, GXYLT1, ABL2, and ITM2B (**Table 1**)  List of the five miR-143 predicted target genes from qPCR resultsSLC30A8ITGA7GXYLT1ABL2ITM2B

Paper: PMC6210372
